Source: Rummagene, which extracts columns of genes from supplementary tables. Genes are given as human symbols even where the study used another organism, and not in the table's order.

Genes (1730): A2M, A4GALT, AARS1, ABCA6, ABCA7, ABCB1, ABCD1, ABCG2, ABL2, ABLIM3, ABTB2, ACAP1, ACE, ACHE, ACOD1, ACOT13, ACOT9, ACSL1, ACSL4, ACSM5, ACVR2A, ADA, ADAM28, ADAMDEC1, ADAMTS14, ADAMTS6, ADAMTS7, ADAP2, ADAR, ADARB2, ADM, ADM2, ADORA2A, ADORA3, ADPRH, ADPRM, AEN, AFG2A, AGRN, AGT, AGXT, AHNAK2, AHRR, AIDA, AIM2, AK4, AKAP3, AKAP7, AKAP8, AKT1S1, ALAS1, ALCAM, ALDH1A1, ALDH1A2, ALDH1B1, ALDH1L2, ALDOB, ALX1, ALYREF, AMACR, AMOTL2, AMPD3, AMPH, AMZ1, ANGPTL1, ANGPTL6, ANK3, ANKEF1, ANKFY1, ANKRD1, ANKRD22, ANKRD33B, ANKRD66, ANKS1B, ANO5, ANP32B, ANXA10, ANXA2R, AOC2, AP1S3, APOBEC1, APOBEC3B, APOBEC3C, APOBEC3D, APOBEC3F, APOBEC3G, APOBEC3H, APOD, APOE, APOF, APOL1, APOL2, APOL3, APOL4, APOL6, AQP9, ARG2, ARHGAP25, ARHGAP31, ARHGEF3, ARID5A, ARL5B, ARMC9, ARMCX3, ARNT2, ARRDC3, ARSB, ASCC3, ASCL2, ASIP, ASPA, ASPHD2, ATCAY, ATF3, ATF5, ATL1, ATL3, ATP10A, ATP10B, ATP10D, ATP13A3, ATP1B1, ATP6V0A1, ATP6V0D2, ATP7A, ATP8B4, AURKB, AXL, AZI2, B3GALT2, B3GAT2, B3GNT5, B4GALT5, BAG1, BARD1, BATF2, BATF3, BAZ1A, BBS10, BBS12, BCAR3, BCAS4, BCL3, BEST1, BEST4, BET1, BHLHE40, BIRC3, BLMH, BLNK, BLOC1S2, BLVRA, BLZF1, BMAL1, BMAL2, BNIP5, BRCA2, BRIP1, BRSK1, BST2, BTBD19, BTC, BTN3A1, BTN3A2, BTN3A3, BUB1, C11orf68, C12orf60, C14orf119, C17orf67, C18orf54, C19orf38, C1GALT1, C1QA, C1QB, C1QC, C1QTNF1, C1S, C1orf122, C1orf74, C21orf91, C22orf42, C2orf42, C2orf66, C3, C3AR1, C4orf33, C5, C5orf34, C5orf58, C6orf62, CA13, CA2, CABLES1, CABP4, CACNA1A, CACNA1G, CACNA1I, CALCA, CALCRL, CALD1, CALHM6, CAMSAP2, CAPN2, CARD16, CARD6, CASP1, CASP5, CASP7, CASZ1, CATSPERD, CAVIN1, CBLN3, CBR1, CBY3, CCDC181, CCDC50, CCDC87, CCDC89, CCDC9, CCL1, CCL13, CCL19, CCL2, CCL20, CCL22, CCL24, CCL7, CCL8, CCM2L, CCNA1, CCND2, CCND3, CCNG1, CCR1, CCR5, CCR7, CCRL2, CD109, CD163, CD163L1, CD180, CD207, CD226, CD244, CD274, CD276, CD300E, CD38, CD40, CD47, CD69, CD72, CD74, CD80, CD84, CD86, CD9, CDC42EP2, CDCA4, CDH1, CDK17, CDK18, CDKN1A, CDKN2B, CEACAM1, CEACAM3, CEBPB, CEBPD, CENPP, CEP19, CETN3, CETP, CFAP263, CFAP54, CFAP91, CFH, CGAS, CH25H, CHAC1, CHAC2, CHI3L2, CHMP5, CHORDC1, CHRM5, CHRNA10, CHRNA6, CHRNB2, CHST7, CIMAP1B, CISH, CKB, CKS2, CLBA1, CLDN11, CLDN23, CLDND1, CLEC2B, CLEC2D, CLEC4D, CLEC4E, CLEC4F, CLEC5A, CLIC4, CLIC5, CLU, CMKLR1, CMPK2, CMTR1, CMYA5, CNGA1, CNN1, CNP, COA5, COBL, COL1A1, COL27A1, COL4A2, COL8A1, COMMD3, COPB2, CORIN, COXFA4L3, CPA6, CPEB3, CPNE7, CPT1A, CPT1B, CR1L, CRACDL, CREB3L3, CREBRF, CRP, CRTAM, CRY1, CRYBB3, CRYBG1, CSF3R, CSNK1G2, CSRNP1, CST6, CTCFL, CTRL, CTSL, CTSS, CTTNBP2NL, CTXN1, CX3CL1, CX3CR1, CXCL1, CXCL10, CXCL11, CXCL12, CXCL13, CXCL16, CXCL2, CXCL3, CXCL9, CXCR4, CXCR6, CYP19A1, CYP1A1, CYP1B1, CYP26A1, CYP27A1, CYP27B1, CYP2J2, CYP4F22, CYTH1, DACT3, DAGLA, DAPP1, DBF4B, DCAF7, DCDC1, DCDC2B, DCK, DCP1A, DCSTAMP, DCUN1D3, DDIT4, DDO, DDX3X, DDX3Y, DDX4, DDX60, DDX60L, DEFA3, DEFB1, DENND1B, DEPP1, DHDH, DHFR2, DHRS9, DHX58, DKK3, DMD, DMXL2, DNAAF1, DNAH12, DNAJB4, DNAJB5, DNAJC1, DNASE1L2, DOCK4, DPCD, DPYS, DPYSL3, DRAM1, DRAP1, DSE, DSG2, DSP, DTX3L, DUOX2, DUOXA2, DUSP19, DUSP2, DUSP28, DUSP5, DYNLL1, DYNLT1, DYNLT5, DYSF, DZIP1L, EBI3, ECEL1, EDEM1, EDN1, EDNRB, EFR3A, EGR1, EGR2, EHD4, EHF, EIF2AK2, EIF3L, ELAVL4, ELF1, ELFN1, ELL3, ELOVL7, EML1, EML4, EMP1, EMP2, ENDOD1, ENG, ENPP1, ENPP2, ENTPD7, EOLA1, EOMES, EPAS1, EPB41L3, EPC1, EPHB2, EPSTI1, ERAP2, EREG, ERI2, ERLEC1, ERLIN1, ESM1, ESPL1, ESR1, ESR2, ETNK1, ETV3, ETV6, ETV7, EXOC3L1, EXOC4, EXOSC9, EXT1, F2RL2, FABP3, FABP5, FAM135B, FAM170B, FAM184A, FAM186B, FAM20A, FAM241A, FAM3B, FAM3C, FAM47E-STBD1, FAM53A, FAM8A1, FAM90A1, FAP, FAR1, FAS, FASLG, FBXO39, FBXO6, FCGR1A, FCGR2A, FCGR3A, FCGR3B, FCRL4, FEZ1, FFAR2, FFAR3, FGD2, FGL2, FICD, FILIP1L, FITM1, FKBP1B, FKBP5, FLT1, FMNL2, FN1, FNDC3B, FNDC4, FNDC7, FOS, FOSB, FOSL1, FOSL2, FOXC1, FPR1, FPR2, FPR3, FRMD3, FSCN1, FST, FTL, FUCA1, FUT4, FXYD6, FZD2, FZD5, G3BP1, G6PC1, GADD45B, GADD45G, GAK, GAL3ST1, GAL3ST4, GALM, GALNT2, GAPT, GARIN4, GATA2, GBP1, GBP2, GBP3, GBP4, GBP5, GBP6, GBP7, GCA, GCH1, GCLC, GCLM, GCNA, GCNT1, GCNT2, GEM, GEMIN5, GEN1, GGT5, GIMAP1-GIMAP5, GIMAP2, GIMAP4, GIMAP5, GIMAP6, GIMAP7, GIMAP8, GIN1, GJA3, GJA4, GK, GLI3, GLIPR2, GLRX, GML, GMPR, GNB4, GNG4, GNMT, GNRH1, GOLPH3L, GOSR1, GPATCH11, GPBAR1, GPC2, GPD2, GPNMB, GPR137B, GPR15, GPR155, GPR157, GPR161, GPR171, GPR180, GPR31, GPR33, GPR35, GPR68, GPR84, GPX2, GRAMD1B, GRB10, GRHL1, GRIN2C, GRIN3A, GTF2E1, GTF2IRD1, GTPBP1, GTPBP2, GUCY1A1, GZMB, H1-0, H1-2, H1-3, H1-4, H2AC20, H2AC21, H2AC6, H2BC12, H2BC18, H2BC21, H2BC4, H2BC5, H3-5, H3C4, H3C6, H4C14, H4C8, HAMP, HAPLN3, HASPIN, HAVCR1, HAVCR2, HCAR2, HDX, HEG1, HELB, HELZ2, HERC5, HERC6, HES1, HES2, HES4, HESX1, HEXD, HEY1, HEY2, HIC1, HIP1, HIVEP1, HK2, HMOX1, HMSD, HOMER2, HPS5, HPSE, HR, HRH1, HS3ST1, HS3ST3B1, HSD11B1, HSD17B14, HSD3B7, HSH2D, HSPA4L, HSPA6, HSPH1, HTR1D, HTRA4, IARS1, ICAM1, ICAM2, ICAM3, ID1, IDO1, IDO2, IER2, IER5, IER5L, IFI16, IFI30, IFI35, IFI44, IFI44L, IFI6, IFIH1, IFIT1, IFIT1B, IFIT2, IFIT3, IFIT5, IFITM1, IFITM2, IFITM3, IFITM5, IFNAR1, IFNGR1, IFNLR1, IFRD1, IFT56, IFT74, IFT81, IGF2BP2, IGF2BP3, IGFBP2, IGFBP4, IGIP, IGSF1, IGSF3, IKBKE, IL10, IL12RB2, IL13RA1, IL15, IL15RA, IL17RB, IL18, IL18BP, IL1A, IL1B, IL1R1, IL1R2, IL1RN, IL23A, IL27, IL36RN, IL4I1, IL6, IL6ST, IL7R, IMPA2, INAVA, INHA, INHBA, INSIG1, IQGAP2, IRAK2, IRF1, IRF2, IRF2BPL, IRF3, IRF5, IRF8, IRF9, IRGM, ISG15, ISG20, ISOC1, ITGA1, ITGA11, ITGAV, ITGB7, ITIH2, ITIH4, ITPRIPL2, JAK2, JRKL, JUN, JUNB, JUP, KAT2B, KBTBD7, KBTBD8, KCNE2, KCNH4, KCNJ10, KCNJ11, KCNJ2, KCNN1, KCTD11, KCTD14, KCTD19, KCTD21, KDR, KEAP1, KHDC4, KIAA0040, KIAA0825, KIAA1217, KIAA1671, KIAA1958, KIF14, KIFC3, KITLG, KLF10, KLHDC7B, KLHL31, KLHL34, KLHL41, KLK10, KLK8, KLK9, KMO, KPNA7, KPNB1, KPTN, KREMEN2, KRT1, KRT2, KYNU, LACC1, LAD1, LAG3, LAMP3, LAMP5, LAP3, LARP4, LCN12, LDHAL6A, LDHAL6B, LEPR, LGALS2, LGALS3, LGALS3BP, LGALS8, LGALS9, LGALS9C, LGMN, LHFPL1, LHFPL2, LHX2, LIAT1, LIF, LIFR, LIG4, LIN37, LIPA, LIPG, LIPM, LMNB1, LMO2, LMTK3, LORICRIN, LPAR1, LPAR6, LPGAT1, LPL, LPXN, LRATD2, LRG1, LRIF1, LRP12, LRRC2, LRRC3, LRRC32, LRRC3B, LRRCC1, LRRN3, LTF, LYPD3, LYPLA1, LYSMD2, MAB21L2, MACC1, MAFB, MAFF, MAFK, MAMLD1, MAOA, MAP1LC3C, MAP3K5, MAP3K8, MAP6, MAPK8IP2, MARCHF1, MARCHF4, MARCKS, MARCKSL1, MASTL, MATCAP1, MAVS, MAX, MB21D2, MC5R, MCL1, MCOLN2, MCUB, MDK, ME1, ME3, MED12, MED18, MED20, MELTF, MEP1A, MET, METTL13, METTL18, MEX3B, MFSD12, MGAT5B, MGLL, MIA3, MID2, MIDN, MINPP1, MITF, MKX, MLKL, MMACHC, MMP13, MMP14, MMP19, MMP2, MMP7, MMP9, MN1, MNDA, MOB3C, MOCS3, MOSMO, MOV10, MOXD1, MRC2, MREG, MS4A12, MS4A4A, MS4A6A, MS4A7, MSC, MSMB, MSMO1, MSR1, MT1A, MT1F, MT1G, MT1H, MT1M, MT1X, MT2A, MTCP1, MTF1, MTHFD1L, MTHFD2L, MUC1, MVB12B, MX1, MX2, MXD1, MYBPC3, MYC, MYD88, MYO10, MYO1C, MYO1E, MYO1G, MYO5C, MYO6, MYOF, N4BP1, NAB2, NABP1, NAMPT, NAPA, NBN, NCAM1, NCAPG, NCF1, NCOA3, NCOA7, NCR3LG1, NCS1, NDC80, NDN, NECTIN2, NEFH, NEURL3, NEXN, NFE2L3, NFIL3, NFIX, NFKB1, NFKB2, NFKBIA, NFKBID, NFKBIZ, NFS1, NFXL1, NIBAN1, NIPAL1, NIPAL4, NKAIN1, NKD1, NKX3-1, NLRC5, NME8, NMI, NMRAL1, NOD1, NOD2, NOG, NOS2, NOTCH3, NPAS2, NPC2, NPM3, NPR1, NPR2, NPTX1, NQO1, NR4A1, NR4A2, NR4A3, NRARP, NRIP3, NRL, NRN1, NRP2, NSUN7, NT5C3A, NT5DC2, NTNG2, NTRK1, NUB1, NUDCD1, NUP160, NUP205, NUP43, NUP50, NUP62, NUPR1, NXPH4, OAS1, OAS2, OAS3, OASL, ODC1, OGFR, OLFM2, OLFML3, OLIG2, OLR1, OPRM1, OPTN, OR2B11, OR52K2, OR52N4, OR5K2, OSBPL5, OSBPL6, OSBPL9, OSGIN1, OSM, OSMR, OTOF, P2RX4, P2RX7, P2RY1, P2RY14, P2RY2, P2RY6, PABPC4, PADI2, PAK3, PAPOLG, PAQR8, PARP10, PARP11, PARP12, PARP14, PARP15, PARP9, PARPBP, PARS2, PAX8, PAX9, PCBP3, PCDH17, PDCD1LG2, PDCD4, PDE4B, PDE4DIP, PDE6H, PDE7B, PDGFA, PDGFB, PDGFC, PDGFRB, PDGFRL, PDK1, PDPN, PEA15, PEAK1, PEAK3, PELI1, PEX11A, PEX12, PFKFB3, PGAP1, PGBD1, PHACTR4, PHC3, PHF11, PHF23, PHLDB1, PI3, PIM3, PIPOX, PIR, PIWIL4, PKD2L1, PKDCC, PKIB, PKP2, PLA1A, PLA2G4A, PLA2G4C, PLA2G7, PLAAT2, PLAAT3, PLAAT4, PLAAT5, PLAC8, PLAT, PLAU, PLAUR, PLCB3, PLEK2, PLEKHA4, PLEKHF1, PLEKHG7, PLEKHH1, PLEKHN1, PLIN2, PLK2, PLK3, PLSCR1, PLSCR2, PLSCR4, PMAIP1, PMEPA1, PML, PMM2, PMP22, PNP, PNPT1, PNRC1, POLN, POLR1G, POP1, PPARG, PPFIA4, PPIF, PPM1E, PPM1K, PPP2R2A, PPP2R5C, PRDM1, PRDM16, PREPL, PREX2, PRG4, PRICKLE1, PRKAG2, PRKAG3, PRKD2, PRLR, PROCR, PRR16, PRSS35, PSAT1, PSD3, PSEN2, PSMA6, PSMB10, PSMB11, PSME1, PSME2, PTGFRN, PTK2B, PTMA, PTPRD, PTPRO, PTPRU, PUS1, PVRIG, PXDC1, PXK, PYCR1, PYHIN1, QNG1, RAB19, RAB24, RAB27A, RAB33A, RAB39A, RAB42, RABAC1, RABGAP1L, RAD9A, RADIL, RAI14, RALA, RALGDS, RAPGEF5, RAPH1, RASAL1, RASAL2, RASGEF1B, RASGRP3, RASL10A, RASL10B, RASSF4, RBCK1, RBKS, RBM11, RBM25, RBM43, RBMS2, RDH16, REC8, REEP3, RET, RETREG1, RFPL4A, RGL1, RGL4, RGS1, RGS13, RGS16, RGS20, RGS22, RHBDL3, RHOB, RHOF, RHPN1, RIF1, RIGI, RIMBP3, RIMOC1, RIMS3, RIN2, RIPK1, RIPK2, RIPK3, RMI1, RMI2, RNASE4, RNASE6, RNASEL, RND3, RNF114, RNF144B, RNF19B, RNF213, RNF222, RNF24, RNF34, RPL22, RPL41, RRBP1, RRH, RSAD2, RSPH9, RTCB, RTL5, RTN2, RTP4, RUFY4, RUMY1, RXFP1, S100A2, S100A8, S1PR3, SAA1, SACK1G, SAMD4A, SAMD9, SAMD9L, SAMHD1, SAMSN1, SASS6, SAT1, SCAMP5, SCARB2, SCG3, SCGB2A1, SCIMP, SCIN, SCLT1, SCN4B, SCN5A, SDC2, SDC3, SDC4, SDS, SEC14L2, SEC14L3, SEC22B, SEC24D, SEC62, SECTM1, SELL, SEMA3B, SEMA4D, SEMA4G, SEMA6A, SEMA6B, SEMA6D, SENP8, SEPTIN3, SEPTIN4, SERINC2, SERPINB2, SERPINB7, SERPINB9, SERPINE1, SERPING1, SERTAD1, SFT2D2, SGIP1, SGPP2, SHFL, SHISA5, SHOX2, SIAH3, SIGLEC1, SIK1, SIRPA, SIX4, SKIDA1, SKIL, SLAMF1, SLAMF7, SLAMF8, SLC12A8, SLC15A3, SLC16A13, SLC16A3, SLC16A4, SLC18B1, SLC1A1, SLC1A3, SLC1A4, SLC23A2, SLC23A3, SLC24A3, SLC25A19, SLC25A28, SLC25A30, SLC25A53, SLC27A2, SLC28A2, SLC2A14, SLC2A3, SLC2A5, SLC35A2, SLC35E4, SLC35F5, SLC37A2, SLC38A3, SLC38A5, SLC39A8, SLC40A1, SLC41A2, SLC52A1, SLC6A9, SLC7A1, SLC7A11, SLCO3A1, SLCO4A1, SLCO5A1, SLFN12, SLFN5, SLIT2, SMAD3, SMAD7, SMCHD1, SMIM15, SMTNL1, SNAI1, SNN, SNX18, SNX24, SNX5, SOBP, SOCS1, SOCS2, SOCS6, SOS1, SP100, SP140, SPAG6, SPATC1, SPATS2L, SPDYA, SPHK1, SPIN4, SPINK1, SPON1, SPP1, SPPL2A, SPSB1, SPTA1, SPTBN4, SPTLC2, SQLE, SRBD1, SRC, SRGAP2, SRRM3, SRXN1, SSB, SSBP3, SSTR2, SSTR3, ST3GAL4, ST3GAL5, ST3GAL6, ST6GALNAC1, ST8SIA4, STAP1, STARD4, STARD5, STAT1, STAT2, STAT3, STAT4, STEAP4, STIMATE, STING1, STRIP2, STUM, STX11, STX17, STX1A, SUCNR1, SULF2, SUN2, SUSD3, SVBP, SWAP70, SWT1, SYN1, SYNE2, SYNGR2, SYNJ1, SYNM, SYT17, SYTL2, TAF1A, TAFA2, TAFA3, TAGAP, TAGLN, TAMALIN, TANK, TAPBPL, TARS1, TAS2R3, TAS2R4, TASL, TBC1D17, TBX1, TBX3, TCF4, TCF7L2, TCHH, TCIRG1, TCN2, TDRD6, TDRD7, TEAD1, TENT5A, TENT5B, TENT5C, TFEC, TFPI, TFRC, TGM1, TGM2, TGM5, THBD, THBS1, THNSL1, THTPA, TIFAB, TIMD4, TIMP1, TIMP3, TIMP4, TINAGL1, TIPE3, TKTL1, TLCD1, TLK2, TLN2, TLR1, TLR2, TLR3, TLR7, TLX2, TM2D2, TM4SF1, TM4SF19, TMEM106A, TMEM123, TMEM140, TMEM171, TMEM177, TMEM178B, TMEM184A, TMEM186, TMEM187, TMEM217, TMEM229B, TMEM244, TMEM255A, TMEM268, TMEM41B, TMEM51, TMEM52B, TMEM54, TMEM60, TMEM62, TMEM63A, TMOD3, TMPRSS3, TNFAIP3, TNFAIP6, TNFRSF10A, TNFRSF11A, TNFRSF12A, TNFRSF18, TNFRSF25, TNFRSF4, TNFRSF9, TNFSF10, TNFSF13B, TNFSF14, TNFSF15, TNFSF18, TNFSF8, TNIK, TNIP3, TNK2, TNNI1, TNNT2, TNS1, TOR1AIP2, TOR1B, TOR3A, TPRA1, TPRG1, TRADD, TRAF1, TRAF5, TRAFD1, TRANK1, TREM2, TREX1, TRIB2, TRIB3, TRIM14, TRIM21, TRIM22, TRIM25, TRIM34, TRIM36, TRIM38, TRIM5, TRIM56, TRIM6, TRIM6-TRIM34, TRIM68, TRIP6, TRMT1L, TRMT5, TRNT1, TRPA1, TRPC3, TSACC, TTC21A, TTC39B, TTC7B, TUBB1, TUFT1, TXNDC17, TXNIP, TXNRD1, TYMP, TYRO3, UBA6, UBA7, UBE2L6, UBE2QL1, UBE2S, UBE2Z, UBFD1, UBQLNL, UBTD2, UCP3, UGDH, UGT1A1, UGT1A10, UGT1A4, UGT1A6, UGT1A7, UGT1A8, UGT1A9, ULK4, UNC93B1, UPB1, UPP2, USP18, USP25, USP37, USP44, UST, VAMP5, VASH1, VEGFA, VEGFC, VGF, VGLL2, VMO1, VMP1, VRK2, VWCE, WARS1, WDCP, WDFY1, WDR5B, WDR64, WHAMM, WHRN, WIPF1, WLS, WNT1, WNT10A, WNT5A, XAF1, XDH, XRN1, YAE1, YAP1, YBX3, YEATS2, YJEFN3, YPEL4, ZBED8L, ZBP1, ZBTB21, ZBTB42, ZBTB43, ZBTB46, ZBTB6, ZC3H12A, ZC3H12C, ZC3HAV1, ZC3HAV1L, ZCCHC2, ZEB2, ZFHX2, ZFP3, ZFP36, ZFP37, ZFYVE16, ZFYVE26, ZFYVE27, ZG16B, ZKSCAN4, ZMYND15, ZNF107, ZNF132, ZNF140, ZNF148, ZNF175, ZNF181, ZNF189, ZNF2, ZNF200, ZNF205, ZNF221, ZNF225, ZNF229, ZNF234, ZNF239, ZNF257, ZNF260, ZNF28, ZNF285, ZNF322, ZNF350, ZNF366, ZNF384, ZNF385B, ZNF419, ZNF436, ZNF441, ZNF470, ZNF485, ZNF501, ZNF540, ZNF541, ZNF543, ZNF547, ZNF572, ZNF583, ZNF594, ZNF610, ZNF613, ZNF616, ZNF618, ZNF620, ZNF684, ZNF691, ZNF696, ZNF701, ZNF704, ZNF772, ZNF816, ZNF829, ZNF835, ZNF844, ZNF850, ZNF879, ZNFX1, ZNG1C, ZNG1F, ZNRF2, ZSCAN20, ZSCAN22, ZSWIM3, ZSWIM4, ZUP1
Column: elife-39823-fig1-data1.xlsx-ISGs-Ensembl_Gene_ID

Paper: PMC6286125 (part 2 of 2)
